Paper: PMC4444292
Source: Rummagene, which extracts columns of genes from supplementary tables. Genes are given as human symbols even where the study used another organism, and not in the table's order.

Column: pone.0127146.s014.xlsx-Unified_Genotyper-SNPEFF_GENE_NAME; pone.0127146.s014.xlsx-Unified_Genotyper_seperate-SNPEFF_GENE_NAME
Caption: All unfiltered variants identified in analyzed samples(XLSX)  Click here for additional data file
Genes (41): EGFR, IDH1, KDR, SMAD4, NOTCH1, PTEN, PIK3CA, VHL, SMARCB1, APC, TP53, CDH1, KRAS, CSDE1, FLT3, FGFR3, KIT, FGFR1, NPM1, ALK, LRRC56, CTNNB1, RET, ERBB4, ATM, CSF1R, BRAF, NRAS, GNAQ, RB1, ERBB2, GNA11, MET, ABL1, CDKN2A, PDGFRA, FBXW7, STK11, LETM1, HNF1A, SMO

Column: pone.0127146.s014.xlsx-SAMtools-gene_name
Caption: All unfiltered variants identified in analyzed samples(XLSX)  Click here for additional data file
Genes (33): LETM1, FLT3, TP53, FBXW7, CDKN2A, KRAS, RB1, KIT, RET, MET, GNA11, GNAQ, NOTCH1, SMO, ATM, KDR, PDGFRA, CDH1, ALK, CSF1R, SMARCB1, STK11, ABL1, HNF1A, EGFR, PTEN, NRAS, PIK3CA, APC, SMAD4, FGFR1, LRRC56, CTNNB1

Column: pone.0127146.s014.xlsx-Somatic_Variant_Caller-Gene
Caption: All unfiltered variants identified in analyzed samples(XLSX)  Click here for additional data file
Genes (48): FBXW7, JAK2, PTPN11, GNAQ, ATM, KIT, SMO, CSF1R, GNAS, HNF1A, ERBB4, CTNNB1, VHL, FLT3, JAK3, ALK, MPL, ERBB2, APC, BRAF, STK11, CDKN2A, SMAD4, CDH1, KRAS, NOTCH1, RET, FGFR1, PDGFRA, KDR, NRAS, HRAS, NPM1, ABL1, FGFR3, MET, PTEN, EGFR, GNA11, MLH1, PIK3CA, RB1, TP53, SMARCB1, SRC, FGFR2, IDH1, AKT1

Column: pone.0127146.s013.xlsx-Unified_Genotyper-SNPEFF_GENE_NAME
Caption: patients and cell lines obtained with different variant calling pipelines can be found in **S7 Table**  All variants identified in analyzed samples(XLSX)  Click here for additional data file
Genes (17): HNF1A, FBXW7, MET, TP53, ATM, BRAF, STK11, APC, KRAS, IDH1, CDH1, SMO, KIT, ABL1, NOTCH1, PIK3CA, CTNNB1

Column: pone.0127146.s013.xlsx-SAMtools-gene_name
Caption: patients and cell lines obtained with different variant calling pipelines can be found in **S7 Table**  All variants identified in analyzed samples(XLSX)  Click here for additional data file
Genes (11): SMO, KRAS, PIK3CA, ABL1, MET, CTNNB1, NOTCH1, APC, KIT, TP53, CDH1

Column: pone.0127146.s013.xlsx-Somatic_Variant_Caller-Gene
Caption: patients and cell lines obtained with different variant calling pipelines can be found in **S7 Table**  All variants identified in analyzed samples(XLSX)  Click here for additional data file
Genes (36): PDGFRA, PIK3CA, IDH1, FGFR2, PTEN, JAK2, KRAS, ALK, NRAS, CDH1, EGFR, ABL1, VHL, SMARCB1, TP53, FLT3, HNF1A, NOTCH1, KDR, FBXW7, GNA11, GNAQ, FGFR3, BRAF, STK11, NPM1, MET, ERBB4, RB1, SMO, ERBB2, SMAD4, APC, KIT, CTNNB1, ATM

Column: pone.0127146.s013.xlsx-Unified_Genotyper_separate-SNPEFF_GENE_NAME
Caption: patients and cell lines obtained with different variant calling pipelines can be found in **S7 Table**  All variants identified in analyzed samples(XLSX)  Click here for additional data file
Genes (18): IDH1, ERBB2, ABL1, CDH1, TP53, STK11, KIT, NOTCH1, BRAF, PIK3CA, ATM, MET, SMO, CTNNB1, APC, FBXW7, HNF1A, KRAS
